Paper: PMC9703357
Gene lists read by software from the paper's tables and supplementary files (Rummagene). Names were converted to human gene symbols, whatever the organism studied; row order is not kept.

Column: v1.xml-Table_2-Gene
Genes (11): ALDH7A1, CBS, COL4A1, GNAS, HRAS, NSD1, PKHD1, POLG, RNASEH2A, SERAC1, TTC19
